Paper: PMC11411401
Source: Rummagene, which extracts columns of genes from supplementary tables. Genes are given as human symbols even where the study used another organism, and not in the table's order.

Column: etm-28-05-12706.nxml-Table_I-Targets
Genes (10): HSP90AA1, EGFR, IL2, HRAS, PTGS2, GAPDH, VEGFA, ESR1, SRC, FGF2
